Paper: PMC13798666
Source: Rummagene, which extracts columns of genes from supplementary tables. Genes are given as human symbols even where the study used another organism, and not in the table's order.

Column: 13062_2026_955_MOESM2_ESM.xlsx-Hedgehog-PTCH1
Genes (55): EVC2, SPOPL, BCL2, DISP1, HHATL, CSNK1A1, SHH, MGRN1, GRK3, GAS1, SMURF2, ARRB1, GPR161, HHAT, TPTEP2-CSNK1E, CSNK1G1, KIF7, EFCAB7, LRP2, SPOP, PRKACA, PRKACB, CSNK1E, BTRC, SUFU, KIF3A, GLI2, MEGF8, IQCE, MOSMO, CSNK1G2, GRK2, GLI3, CSNK1G3, IHH, PRKACG, CSNK1A1L, GSK3B, ARRB2, CCND1, PTCH2, FBXW11, CSNK1D, CUL3, SCUBE2, GLI1, SMO, SMURF1, BOC, CUL1, HHIP, EVC, DHH, CDON, CCND2

Column: 13062_2026_955_MOESM3_ESM.xlsx-uniCox-id
Genes (23): QPCT, GCDH, HOXB4, OAS2, CEBPA, RCN2, PTPN22, CHCHD4, SUMF2, MCM2, CDC45, EGLN1, ZDBF2, RABEP1, SLC43A3, KIF9, ADARB2, TRIM22, GPR35, E2F1, POLD2, RPAIN, MLH1
